Paper: PMC6367716 (part 5 of 23)
Gene lists read by software from the paper's tables and supplementary files (Rummagene). Names were converted to human gene symbols, whatever the organism studied; row order is not kept.

Column: NIHMS1516330-supplement-7.xlsx-trunk_WNTI-Unnamed_0
Caption: epidermal subpopulations between anatomic sites, utilizing differential gene expression analysis (Figure 5; Experimental Procedures; **Tables S5**)
Genes (625): ABCF1, ABR, ABRACL, ACIN1, ACTA2, ADAMTS1, ADD3, ADRB2, AGR3, AHDC1, AK1, AKAP1, AKT2, ANKHD1, ANKLE2, ANKRD36, ANLN, ANP32A, ANTKMT, ANXA1, ANXA8, AREG, ARHGAP18, ARHGDIB, ARHGEF28, ARRDC3, ASH1L, ATF3, ATF7IP, ATF7IP2, ATG14, ATG2A, ATP5F1E, ATP5ME, ATP5MK, AVPI1, B3GNT2, B3GNT5, BAG3, BBC3, BCL6, BEX4, BHLHE40, BHLHE41, BIRC3, BIRC6, BLOC1S6, BLTP1, BMP7, BRCA2, BRD2, BRD7, BRI3, BSPRY, BTG2, BYSL, C11orf58, C15orf40, C19orf53, CA2, CADM1, CANX, CASP14, CASP8AP2, CAVIN2, CCDC43, CCN1, CCND3, CCNI, CCSAP, CDK2AP2, CDKN1A, CDKN2D, CEBPD, CENPK, CEP290, CEP68, CEP72, CEP78, CERT1, CFAP20, CHCHD7, CHMP1B, CHPT1, CITED2, CKLF, CKMT1A, CKS2, CLCN3, CLEC2B, CLPX, CMYA5, CNKSR3, COL7A1, COMMD10, COMMD7, CORO1C, COX5A, COX7B, CRCP, CSPP1, CSRNP1, CSTA, CSTB, CUX1, CWC15, CWC27, CXCL10, CYB5A, CYP20A1, DAAM1, DAPL1, DDIT4, DDX17, DEDD2, DENR, DGKA, DHX38, DIPK2A, DLG1, DMKN, DMXL1, DNAJA4, DNAJB4, DNAJB9, DNAJC10, DNMT1, DOCK1, DONSON, DSC3, DSE, DUSP1, DUSP10, DUSP4, DUSP6, DYNC1H1, DYNLL1, ECHS1, EDN3, EEF1A1, EEF1D, EEF2, EFNA1, EGR1, EGR2, EGR3, EGR4, EHF, EIF1, EIF1AY, EIF2B4, EIF3A, EIF3F, EIF3L, ELOB, EMP1, EMX2, EPRS1, ERBIN, ERRFI1, ETV5, FABP5, FABP7, FARP1, FAS, FBXO33, FBXW7, FCGRT, FKBP9, FKBPL, FNIP2, FOS, FOSB, FOXO3, FRMD4A, FRYL, FSCN1, FXYD3, G2E3, GADD45B, GADD45G, GADD45GIP1, GALK1, GAPDH, GATA3, GCSH, GEM, GJB3, GLOD4, GLUL, GMDS, GNAI2, GNPDA1, GPI, GPSM2, GRB7, GRHL1, GRWD1, GSN, GSTP1, GUK1, GYPC, H1-10, H2AX, H2BC11, H2BC15, H2BC21, H3-3A, HAPSTR1, HAT1, HEBP1, HELZ, HERPUD1, HEXIM1, HIC2, HLA-B, HLA-C, HLA-E, HMGA1, HMGB1, HNMT, HNRNPA2B1, HNRNPA3, HOOK3, HOXA5, HOXA9, HOXC10, HOXC9, HP1BP3, HR, HSPA1A, HSPA8, HSPB8, HYCC2, ICA1, ICE2, ID1, ID2, ID3, ID4, IER2, IER3, IER3IP1, IER5, IFFO2, IFI16, IFIH1, IFITM1, IGF2, IL11RA, IL17RE, IL6ST, ILF3, IMP3, ING1, ING2, INO80, INO80D, INSIG1, INTS6, IP6K2, IRAG2, IRF1, ITGA2, ITM2B, ITPRIPL2, ITSN1, JAK1, JUN, JUNB, KBTBD7, KCTD5, KDELR1, KDM6B, KIF20B, KLF10, KLF11, KLF4, KLF5, KLF6, KLF9, KLHL42, KNOP1, KPNA2, KRI1, KRT1, KRT13, KRT14, KRT17, KRT5, KRT8, KRTDAP, KYAT3, LASP1, LCE1C, LHX2, LIMA1, LMNA, LMNB1, LMO1, LMO4, LNP1, LONRF1, LPAR6, LSM1, LSM5, LSP1, LSS, LUC7L, LUZP1, MAFB, MAFF, MALT1, MAP1LC3B, MAP7D1, MARCKS, MBD4, MBTD1, MCL1, MED13L, MED26, MED6, MEPCE, MFSD1, MGST2, MIA, MID1IP1, MKI67, MLF2, MMP17, MOB1A, MRPL1, MRPL19, MRPS34, MT-ATP6, MT-CO1, MT-ND2, MT-ND4, MT1E, MT1X, MT2A, MTERF4, MYADM, MYC, MYG1, MYL6, MYLIP, MYLK, MYO10, MYO6, N4BP2L2, NAA16, NCAPG, NDRG2, NDUFS5, NEK2, NEU1, NFATC2IP, NFE2L2, NFIA, NFKBIA, NKTR, NOP53, NR4A2, NRP2, NSA2, NTAN1, NUAK1, NUBP1, NUDCD3, NUP107, NUP37, NXF1, OAS1, OFD1, OPA3, OVOL1, PABPC1, PABPN1, PACSIN2, PAK2, PARP14, PCBP2, PCDH7, PCM1, PCNA, PDGFC, PDIA3, PDIA6, PDK4, PDZD11, PELI1, PER1, PET100, PFDN5, PHF13, PIGX, PIK3C2A, PIK3CB, PIM2, PITX2, PLIN2, PLK3, PLPBP, PLPP2, PMAIP1, PNISR, PNP, PNPLA8, PNRC1, POSTN, PPFIBP1, PPIA, PPP1R10, PPP1R14C, PPP1R15A, PRELP, PRKAR1A, PRKAR2A, PRKCI, PRKX, PRPF4, PRPF40A, PRRG2, PRSS22, PRXL2A, PSAP, PSMA4, PSMB1, PSMB3, PSMD6, PTGDS, PTGES2, PTGES3, PTK2, PTOV1, PTPMT1, PTPRF, PTPRK, PTRH1, RAB21, RAB34, RAB3GAP1, RACK1, RAF1, RALB, RALBP1, RAPGEF5, RARS1, RASD1, RBBP6, RBM3, RBM6, REL, RGS16, RGS2, RIOK3, RMDN1, RND3, RNF11, RNF144B, RNF168, RNF187, RNF20, RNF216, RNF43, RPL10, RPL12, RPL13, RPL13A, RPL14, RPL15, RPL18A, RPL19, RPL29, RPL3, RPL35A, RPL4, RPL7, RPL8, RPL9, RPLP1, RPP38, RPS10, RPS12, RPS13, RPS14, RPS15, RPS16, RPS17, RPS18, RPS2, RPS26, RPS29, RPS3A, RPS4X, RPS4Y1, RPS5, RPS6, RPS8, RPS9, RPSA, RREB1, RSF1, RSRP1, RYK, S100A11, S100A14, S100A7, S100A8, S100A9, S100B, SAP18, SDE2, SDHAF1, SEC22C, SECISBP2, SEPTIN7, SERPINB7, SERTAD1, SERTAD3, SF3B2, SFPQ, SGK1, SH3BP2, SH3YL1, SKP1, SLC25A25, SLC25A33, SLC40A1, SMARCA1, SMG6, SMIM12, SMOC2, SNAI1, SNRNP35, SOCS3, SPARCL1, SPEN, SPRR2D, SPSB3, SRPRB, SRRT, SRSF2, SSB, STAT1, STK17A, STMN3, SUGT1, SULT1E1, SYNPO2, TBX3, TCERG1, TENT4B, TENT5A, TENT5B, TENT5C, TEX9, TFAP2A, TFAP2C, THAP1, THAP2, THG1L, THOC2, THRA, TIMP3, TLE1, TLN1, TMEM50A, TNFAIP3, TOB1, TOB2, TOMM20, TOP1MT, TPM2, TPRG1, TRIB2, TRIM25, TRPS1, TRUB2, TSC22D1, TSC22D3, TSLIG3A, TSPAN10, TSPYL2, TSTD1, TTC14, TTC3, TUBB2A, TUBGCP2, TUSC3, TYRP1, U2AF1, UAP1, UBB, UBE2S, UBL5, UPF2, USP53, VAMP2, VPS26B, VPS35, VPS36, WARS1, WEE1, YIPF4, YLPM1, YTHDF2, ZBED1, ZBED6, ZBTB16, ZC3H12A, ZC3H7A, ZDHHC12, ZFAND5, ZFP36, ZFP36L2, ZMYM4, ZNF326, ZNF706, ZNF770, ZNF791, ZNHIT6, ZPR1, ZRANB2

Column: NIHMS1516330-supplement-7.xlsx-foreskin_follicular-Unnamed_0
Caption: epidermal subpopulations between anatomic sites, utilizing differential gene expression analysis (Figure 5; Experimental Procedures; **Tables S5**)
Genes (1026): A2ML1, AADAC, AADACL2, AASDHPPT, ABI3BP, ABRACL, ACAD9, ACADVL, ACBD5, ACIN1, ACSBG1, ACSL1, ACSL3, ACTG1, ACTN1, ACTR10, ACTR3, ACTR6, ACVR2A, ADAMTS1, AFF4, AHCTF1, AHNAK2, AIF1L, AIG1, AIMP2, AKAP1, AKR1C2, ALAS1, ALCAM, ALDH3B2, ALDH9A1, ALDOA, ALOX15B, AMD1, ANAPC7, ANGPTL2, ANKH, ANXA2, ANXA7, ANXA8, AP5M1, API5, APIP, APOE, APPBP2, APRT, AQP3, ARAP2, ARCN1, ARF5, ARFGEF1, ARGLU1, ARHGDIA, ARHGEF12, ARID1A, ARL5A, ARL6IP6, ARPC1B, ARPC4, ARPC5, ASAH1, ASH1L, ATAD1, ATAD2B, ATF3, ATF4, ATF7IP, ATL2, ATM, ATP1B1, ATP1B3, ATP5MG, ATP5MJ, ATP5PD, ATP6AP2, ATXN2, ATXN7L3B, AURKB, AZIN1, B2M, B3GNT2, BAG5, BBLN, BBOX1, BCAN, BCHE, BCL11B, BCL2A1, BCLAF1, BEX3, BFAR, BHLHE40, BHLHE41, BICDL2, BIRC3, BLMH, BLVRB, BMS1, BRD2, BRD8, BROX, BTF3, BTF3L4, BTG2, C12orf57, C12orf75, C14orf119, C1QTNF12, C1R, C1orf35, C5orf24, C6orf132, CA2, CACNB4, CALCOCO2, CALM3, CALML3, CALML5, CAMSAP1, CANX, CAPG, CARD16, CASP14, CAST, CAV1, CAV2, CAVIN1, CAVIN3, CBR1, CCDC12, CCDC3, CCDC47, CCDC51, CCL27, CCN2, CCNB1IP1, CCND2, CCNI, CCSER2, CCT7, CD151, CD164, CD24, CD2AP, CD36, CD44, CD58, CDC123, CDC42BPB, CDC50A, CDK12, CDK13, CDKN2B, CEBPD, CENPA, CENPU, CERS3, CFAP20, CFAP251, CFLAR, CHD7, CHD9, CHMP4A, CHMP4C, CHPT1, CKAP4, CKMT1A, CLCA4, CLCN3, CLDN1, CLDN4, CLDN7, CLEC2A, CLIC3, CLPX, CLSPN, CMPK1, CNFN, CNP, COIL, COL14A1, COL17A1, COL18A1, COL4A5, COMMD10, COMMD6, COPS5, COXFA4L2, CRABP2, CREB5, CRIP1, CRIP2, CRYAB, CRYBG3, CRYM, CSRNP1, CSRP1, CST1, CST6, CSTA, CTNNBIP1, CTSB, CTSK, CTTNBP2NL, CUX1, CWC22, CWH43, CXADR, CXCL14, CYB561, CYB5R3, CYP27A1, CYP3A5, CYP4B1, CYSLTR1, CYSRT1, DBI, DCN, DCP1A, DCT, DCUN1D1, DCXR, DDB2, DDIT4, DDX1, DDX17, DDX3Y, DDX5, DDX60, DEFB1, DEGS1, DHX9, DIAPH1, DKK3, DLK1, DLX5, DMKN, DNAJA4, DNAJB14, DNAJC10, DNASE2, DOCK7, DONSON, DSC1, DSG1, DSP, DUSP10, DUSP4, DVL2, DYNLT1, ECH1, ECHDC1, EDF1, EEF1A1, EFEMP1, EFHD2, EFNA1, EFNB1, EGLN3, EGR2, EHMT1, EIF1AY, EIF2B3, EIF3G, EIF3J, EIF3L, EIF4A2, EIF4G1, ELOVL4, ELP6, EML2, EMP2, ENDOU, ENO1, EPB41, EPHX2, ERF, ERRFI1, ESRP1, ETFA, EVA1C, EXOC5, EXOSC10, EXOSC8, FABP5, FABP7, FAM162A, FAM3C, FARSA, FBL, FBXL3, FBXO32, FBXO9, FGF7, FGFBP1, FILIP1L, FKBP5, FKBP9, FLG, FLNA, FNBP4, FOSL2, FSCN1, FSTL1, FTH1, FTSJ3, FYN, G3BP1, GABARAPL2, GALNT1, GAMT, GAN, GAPDH, GART, GBP6, GDE1, GEM, GFOD1, GGCT, GGH, GHITM, GJB1, GJB3, GLRX, GLTP, GMNN, GNAI2, GNB4, GOLGB1, GOLM1, GPATCH2L, GPBP1, GPC1, GPR157, GPR15LG, GPR87, GPX1, GPX3, GPX4, GRHL1, GRHL2, GRHPR, GSDMC, GSE1, GSTA4, GSTO1, GSTP1, GTF3C1, H1-2, H1-4, H2AJ, H2BC15, HACD3, HADHA, HAUS2, HDGF, HEATR1, HECTD1, HELLS, HERC2, HERC6, HES1, HES2, HES6, HIGD2A, HK1, HLA-A, HLA-B, HLA-C, HLA-E, HMGCR, HMGCS1, HNRNPA2B1, HNRNPA3, HNRNPC, HNRNPUL1, HNRNPUL2, HOOK3, HOXA5, HOXC10, HP1BP3, HPGD, HPGDS, HR, HSBP1L1, HSD17B14, HSDL2, HSF1, HSP90AB1, HSP90B1, HSPA1A, HSPA1B, HSPA9, HSPD1, HYCC1, IBTK, ID1, ID3, ID4, IDH2, IDS, IER3, IER5, IFFO2, IFI27, IFI27L2, IFI6, IFIT2, IFITM3, IGF2, IGFBP5, IL1R2, IL20RB, INTS13, IPO5, IPO7, IRAG2, IRAK4, IRF1, IRS2, IRX3, ISG15, ITGB1BP1, ITGB4, ITM2A, ITPR2, IVL, JKAMP, JMJD6, JUNB, KAT7, KDELR2, KDM1A, KDM5B, KIF1B, KIFAP3, KIFBP, KLF10, KLF3, KLF5, KLF6, KLK10, KLK11, KLK8, KPNA4, KREMEN1, KREMEN2, KRT1, KRT10, KRT13, KRT14, KRT15, KRT17, KRT18, KRT19, KRT23, KRT31, KRT5, KRT6B, KRT77, KRT80, KRTDAP, LAD1, LAMB3, LARS1, LBR, LCP1, LDAF1, LEPROT, LGALS3BP, LGALS7B, LIG1, LMNA, LNP1, LPAR6, LRATD1, LRBA, LSM14A, LSM6, LTBP4, LUC7L3, LY6D, LY6G6C, LY6K, LZTS1, MACO1, MACROD1, MAL, MANF, MAOA, MAPKAP1, MARCHF1, MARCHF7, MATN2, MBOAT2, MBTD1, MBTPS1, MCC, MDM2, MEST, MFSD1, MGLL, MIA3, MIER1, MIF, MLANA, MLEC, MLF2, MLX, MMAB, MOB1A, MOB4, MORC3, MORF4L1, MOXD1, MRPL20, MRPL23, MRPL42, MRPL47, MSH2, MSH3, MSMO1, MT-ATP6, MT-CYB, MT-ND1, MT-ND2, MT-ND4, MT1E, MT1X, MT2A, MTCH2, MTERF2, MTHFD2L, MTX2, MUC15, MUCL1, MYADM, MYO1C, MYO6, MYO9A, MYOF, MZT2B, N4BP2L2, NACA, NAP1L1, NAV1, NBL1, NBN, NBPF14, NCAPH2, NCK1, NCKAP5, NCOR2, NDRG1, NDUFAF4, NDUFB2, NDUFB5, NDUFS1, NDUFV3, NEDD9, NENF, NF1, NFIB, NFIX, NFKBIA, NFKBIZ, NIN, NINJ1, NMT1, NMU, NOP14, NOP2, NOP53, NOP58, NOSIP, NPAT, NPIPB5, NR1D1, NSA2, NSG1, NSMCE4A, NTRK2, NUAK1, NUCLEOLIN, NUDCD2, NUDT2, NUDT8, NUDT9, NUFIP2, NUP50, NUP93, OLFM2, OSBPL9, OSER1, OSTC, OTULINL, OVOL1, P3H2, PABPN1, PALLD, PAMR1, PAPSS1, PARD3, PCBP1, PCBP2, PCM1, PCMTD1, PCMTD2, PCSK2, PDCD4, PDE4C, PDGFC, PDHA1, PDIA3, PDLIM1, PEDS1, PER1, PERP, PEX13, PEX3, PFN1, PGM2, PGRMC1, PHF3, PHF6, PHLDA3, PHPT1, PHYHIP, PIGX, PIK3C2A, PIK3C2G, PIK3C3, PITPNB, PITX2, PKM, PKNOX1, PLAC9, PLAGL1, PLEC, PLEKHA5, PLLP, PLP2, PMAIP1, PMEL, PMPCA, PMVK, PNPT1, PNRC1, POLR1D, PON2, PPA2, PPARA, PPDPF, PPFIBP1, PPM1B, PPM1G, PPP1R13L, PPP1R14B, PPP1R14C, PPP2R2A, PPP4R3A, PRDX1, PRKAR1A, PRKCI, PRKCSH, PRNP, PRP4K, PRSS3, PSEN2, PSMA7, PSMB3, PSMB4, PSMB9, PSMD1, PSMD13, PSME1, PTBP3, PTGDS, PTMS, PTPN13, PTPRZ1, PXMP4, PYDC1, PYGL, RAB10, RAB11A, RAB11FIP1, RAB25, RAB27B, RAC3, RAD50, RALGAPA1, RALGPS2, RANBP6, RAP1A, RB1, RBBP7, RBM33, RBM6, RBMX, RDH11, RDH12, REEP5, RELCH, RERE, REST, RFC1, RHBDL2, RHCG, RHEB, RHOBTB3, RIF1, RIGI, RIT1, RLIG1, RMND5A, RNASE6, RNASEH2C, RNASET2, RNF43, RO60, RORA, RPL11, RPL12, RPL14, RPL18A, RPL19, RPL22, RPL23, RPL23A, RPL24, RPL27, RPL28, RPL29, RPL30, RPL31, RPL32, RPL34, RPL35, RPL35A, RPL36, RPL36A, RPL36AL, RPL37, RPL37A, RPL38, RPL39, RPL4, RPL41, RPL7A, RPL9, RPLP1, RPLP2, RPP38, RPS10, RPS11, RPS12, RPS13, RPS15, RPS15A, RPS16, RPS17, RPS19, RPS20, RPS21, RPS24, RPS25, RPS26, RPS27, RPS27A, RPS27L, RPS28, RPS3A, RPS4X, RPS4Y1, RPS6KB2, RPS7, RPS8, RPSA, RUNX3, RWDD1, S100A1, S100A10, S100A13, S100A2, S100A6, S100A8, S100A9, SACK1C, SAFB2, SAR1B, SAT1, SBSN, SC5D, SCAF11, SCAMP1, SCAPER, SCEL, SCP2, SDC1, SDC4, SEC61G, SECISBP2L, SELENOH, SELENOW, SEMA3C, SENP5, SENP6, SEPTIN7, SERBP1, SERGEF, SERPINB13, SERPINB2, SERPINB3, SERPINB4, SERPINB7, SERTAD1, SERTAD2, SERTAD3, SETD2, SFN, SGCE, SGK1, SH3BGRL, SH3BGRL3, SH3BP5, SH3D19, SHMT1, SHOC2, SHPRH, SINHCAF, SIRT2, SKP1, SLC16A1, SLC16A7, SLC24A5, SLC25A33, SLC25A46, SLC27A3, SLC2A1, SLC35E3, SLC38A1, SLC38A5, SLC71A1, SLC75A1, SMAGP, SMARCA2, SMARCA5, SMARCC1, SMIM14, SMIM15, SMIM30, SMIM5, SMU1, SMURF2, SNAP23, SNRK, SNRPD2, SOCS3, SOD3, SORBS3, SORD, SORT1, SOSTDC1, SOX9, SPARC, SPCS2, SPRR1B, SQLE, SRP9, SRPK2, SRPRA, SRSF5, ST3GAL5, ST6GALNAC2, STIP1, STK25, STK3, STT3B, STX3, STXBP3, SUCNR1, SUDS3, SULT1E1, SULT2B1, SYF2, TAF10, TAGLN2, TAP1, TARS1, TAX1BP1, TAX1BP3, TBX3, TCEA3, TCEAL8, TCF12, TCF4, TCHP, TDG, TECRL, TENM2, TENT5B, TEX9, TFAP2C, TGFB1, TGFBI, TGFBR3, TGIF1, TGM1, THAP1, THBS2, THEM5, THOC2, THOC6, TIA1, TIAM1, TIMP2, TIMP3, TJP1, TM7SF2, TM9SF2, TM9SF3, TMA7, TMBIM6, TMEM128, TMEM154, TMEM165, TMEM254, TMEM258, TMEM40, TMEM59, TMEM68, TMEM87A, TMF1, TMOD3, TMPO, TMSB10, TMSB4X, TMTC3, TNC, TNFAIP1, TNFAIP3, TNFRSF19, TOMM7, TP53AIP1, TPT1, TRIM29, TRIM63, TRPM7, TSC22D1, TSC22D3, TSN, TSPAN13, TSPAN5, TTC14, TTC3, TTLL12, TUBB, TUBB2A, TUT7, TWF1, TXLNA, TXNL4A, TYMP, TYRP1, U2AF1, UBA52, UBE2L6, UBE3A, UBE4A, UBL4A, UBLCP1, UBN2, UBQLN1, UBR2, UBR5, UGP2, ULK3, UQCRC2, USP10, USP15, USP3, USP33, USP34, UTRN, VAV3, VDR, VIM, VPS26A, VPS35, VPS4B, WAPL, WBP2, WDR36, WDR70, WFDC2, YBX1, YBX3, YIPF6, YWHAG, YWHAH, ZBTB11, ZC3H11A, ZC3H12A, ZC3H18, ZDHHC13, ZFC3H1, ZFP36, ZFP36L1, ZFP36L2, ZFR, ZFTRAF1, ZG16B, ZKSCAN1, ZMYND11, ZNF138, ZNF217, ZNF33A, ZNF394, ZNF431, ZNF638, ZNF770, ZNF91, ZNHIT1, ZRANB2

Column: NIHMS1516330-supplement-7.xlsx-scalp_follicular-Unnamed_0
Caption: epidermal subpopulations between anatomic sites, utilizing differential gene expression analysis (Figure 5; Experimental Procedures; **Tables S5**)
Genes (1716): A2ML1, AADAC, AADACL2, ABHD17B, ABHD3, ABI1, ABI3BP, ABL2, ABRACL, ACBD5, ACSL1, ACSL3, ACTN1, ACTR1A, ACVR2A, ADAMTS1, ADGRL3, ADIPOR1, ADM, ADRB2, AEBP2, AFF4, AFTPH, AGR3, AGTRAP, AHNAK, AHNAK2, AHR, AIF1L, AIG1, AKAP1, AKAP12, AKAP13, AKAP17A, AKIRIN1, AKIRIN2, AKR1C2, ALCAM, ALDH3A1, ALDH3A2, ALDH7A1, ALDOA, ALOX15B, AMD1, ANGPTL2, ANKH, ANKHD1, ANLN, ANO1, ANP32E, ANXA1, ANXA2, ANXA3, ANXA5, ANXA6, ANXA7, ANXA8, API5, APOC1, APOD, APOE, AQP3, ARAP2, ARC, ARCN1, AREG, ARF3, ARF5, ARF6, ARFIP2, ARFRP1, ARHGAP30, ARHGAP5, ARHGDIA, ARHGEF12, ARID4A, ARID5B, ARIH1, ARL4D, ARL5A, ARL5B, ARL6IP1, ARL6IP6, ARPC1A, ARPC1B, ARPC2, ARPC3, ARPC4, ARRDC3, ASAH1, ASCL2, ASH1L, ASPH, ASXL1, ATAD2B, ATF1, ATF3, ATF7IP, ATG101, ATG2A, ATL2, ATM, ATOSB, ATP1B1, ATP1B3, ATP5F1E, ATP5IF1, ATP5MC1, ATP5MC2, ATP5MC3, ATP5ME, ATP5MF, ATP5MG, ATP5MJ, ATP5MK, ATP5PB, ATP5PF, ATP5PO, ATP6V0A1, ATP6V1G1, ATRAID, ATXN2, ATXN7L3B, AURKB, AVPI1, AZIN1, B3GNT2, BAG3, BAG5, BANF1, BAP1, BARD1, BASP1, BAZ1A, BBC3, BBLN, BBOX1, BCAN, BCAP31, BCHE, BCL11B, BCL2A1, BCL2L13, BCL6, BCLAF1, BICDL2, BIRC2, BLOC1S2, BMAL1, BMP2, BMP7, BNC2, BOLA3, BORCS7, BPHL, BRD10, BRD2, BRI3, BRI3BP, BROX, BSPRY, BTF3, BTF3L4, BTG1, BTG3, BUD23, C12orf57, C12orf75, C19orf53, C1QBP, C1QTNF12, C1R, C1orf52, C4orf46, C5orf24, C9orf78, CA2, CACNB4, CALCOCO2, CALD1, CALM1, CALM3, CALML3, CALML5, CAMSAP1, CANX, CAPG, CAPN7, CAPNS2, CAPZB, CARD18, CARS1, CASP1, CASP14, CASP7, CAST, CAV1, CAVIN1, CAVIN2, CAVIN3, CBR1, CBX1, CBX4, CCDC174, CCDC186, CCDC47, CCDC59, CCDC91, CCL27, CCN1, CCN2, CCND2, CCNG2, CCNL1, CCSAP, CCSER2, CD109, CD151, CD164, CD24, CD2AP, CD36, CD40, CD47, CD55, CD59, CD63, CD74, CD82, CD83, CD99, CDC25B, CDC42BPB, CDC42EP3, CDC50A, CDC50B, CDC6, CDK13, CDK19, CDKN1A, CDKN1B, CDKN1C, CDKN2AIP, CDKN2B, CDKN2D, CEBPA, CEBPB, CENPA, CENPU, CEP68, CERS3, CERT1, CES2, CFAP251, CFAP68, CFL1, CHCHD2, CHD1, CHD7, CHD9, CHI3L1, CHI3L2, CHID1, CHLSN, CHMP1B, CHMP2A, CHMP5, CHP2, CHPT1, CHST12, CIART, CIRBP, CIRSR, CISD1, CITED2, CKS2, CLCA2, CLCA4, CLCN3, CLDN1, CLDN4, CLDN7, CLEC2A, CLEC2B, CLIC3, CLMB, CLOCK, CLP1, CLPX, CLSPN, CLTB, CMAS, CMC2, CMPK1, CMTM3, CNBD2, CNFN, CNN3, COA4, COBL, COL27A1, COL4A5, COMMD6, COPRS, COPS5, COPS9, COPZ1, COQ10B, COX11, COX20, COX4I1, COX5B, COX6B1, COX6C, COX7A2, COX7B, COX7C, COX8A, COXFA4, COXFA4L2, CPEB2, CRABP1, CREB5, CREBRF, CREG1, CRIP2, CRY1, CRYAB, CRYBG3, CRYL1, CRYM, CSDE1, CSRNP1, CSRP1, CST1, CST6, CSTA, CSTB, CTBP2, CTNNBIP1, CTSB, CTSC, CTSK, CTTNBP2NL, CUEDC2, CUL4A, CUTA, CUX1, CWH43, CXADR, CXCL1, CXCL9, CXCR4, CXXC1, CYB561, CYB5R3, CYBA, CYP1B1, CYP27A1, CYP3A5, CYP4B1, CYP4F12, CYSLTR1, CYSRT1, CYSTM1, DAD1, DALRD3, DAP3, DAPK2, DAPL1, DAXX, DBI, DBP, DCK, DCN, DCP2, DCT, DCTN2, DCTPP1, DCUN1D1, DCUN1D5, DCXR, DDB1, DDB2, DDIT4, DDRGK1, DDT, DDX39A, DDX39B, DDX3X, DDX3Y, DDX5, DDX60, DEFB1, DEGS1, DEGS2, DEK, DENND2B, DENND2C, DGAT2, DHX9, DIPK2A, DKK3, DLK1, DLX2, DLX3, DLX5, DMKN, DNAJA1, DNAJA4, DNAJB1, DNAJB14, DNAJB4, DNAJB6, DNAJB9, DNAJC9, DNASE2, DOCK7, DONSON, DPM3, DPYSL2, DSC1, DSG1, DSG3, DSP, DTWD1, DUOX1, DUSP1, DUSP2, DUSP4, DUSP5, DUSP6, DYNLT3, EBP, ECH1, ECI2, EDF1, EDN1, EDNRB, EEF1A1, EEF2, EEF2K, EFNA5, EGLN2, EGR1, EGR3, EHD1, EHMT1, EIF1, EIF3E, EIF3G, EIF4A2, EIF4EBP1, EIF4G1, EIF4G2, EIF6, ELF2, ELL, ELOB, ELOVL4, ELP6, EML2, EMP1, EMP2, ENDOU, ENO1, ENSA, EPB41, EPB41L2, EPHA2, EPHB6, EPHX1, EPHX2, EPOP, EPPK1, ERRFI1, ESD, ESRP1, ETS2, ETV3, ETV5, EXOC6B, EXOSC10, EXPH5, EZH2, F3, FAAP20, FABP7, FADD, FAM107B, FAM13A, FAM13B, FAM174A, FAM25A, FAM3C, FAM53C, FAM89A, FAU, FBXL3, FBXO17, FBXO27, FBXO32, FBXW2, FEM1A, FGF7, FGFR2, FGFR3, FIBP, FILIP1L, FIS1, FKBP1A, FKBP2, FKBP3, FKBPL, FLG, FLNA, FNBP1, FOS, FOSB, FOXN3, FRAT2, FRYL, FRZB, FSTL1, FTH1, FTL, FTSJ3, FUS, FXYD6, FYN, GABARAPL2, GADD45A, GADD45B, GADD45G, GALNT1, GALNT11, GALT, GAMT, GAN, GAPDH, GAS6, GATA3, GATM, GBP2, GBP6, GCLM, GCSH, GDE1, GEM, GFOD1, GGH, GJB1, GJB2, GJB3, GJB5, GJB6, GLRX, GLRX3, GLS, GLTP, GMDS, GMNN, GNAI1, GNAI3, GNB4, GNG5, GOLGA5, GOT2, GPATCH2L, GPBP1, GPI, GPR157, GPR15LG, GPR87, GPRC5A, GPT2, GPX1, GPX3, GPX4, GRB2, GRHL1, GRHL2, GRHL3, GRPEL1, GSDMC, GSE1, GSK3B, GSKIP, GSN, GSTA4, GSTM3, GSTO1, GSTO2, GTF3A, GTF3C1, GYG1, GYPC, H1-0, H1-10, H1-4, H2AJ, H2AX, H2AZ1, H2BC15, H3-3A, H3-3B, HADHA, HAPSTR1, HBEGF, HBS1L, HCAR2, HCAR3, HCFC1R1, HDAC5, HDIP1, HERC2, HERPUD1, HES1, HES4, HES6, HEXA, HEXIM1, HIC2, HIF1A, HIGD2A, HILPDA, HINT1, HIVEP1, HK1, HLA-A, HLA-DMB, HLA-DQB1, HLA-DRB5, HMGA1, HMGB1, HMGB2, HMGB3, HMGCR, HMGCS1, HMGN1, HMGN2, HMGN3, HMGN5, HNRNPA0, HNRNPD, HNRNPDL, HNRNPF, HNRNPUL2, HOOK2, HOXA5, HOXA7, HOXA9, HOXC10, HOXC9, HPGD, HPGDS, HR, HSD17B14, HSD17B2, HSDL2, HSP90AA1, HSPA1A, HSPA1B, HSPA5, HSPA6, HSPA8, HSPB1, HSPB8, HSPE1, HYCC1, ID2, ID4, IDH2, IDI1, IDS, IER2, IER5, IFI16, IFI27, IFI27L2, IFITM3, IFT20, IGF2, IL17RC, IL1R2, IL20RB, ING1, ING2, INKA1, INO80C, INSIG1, INTS6, IPMK, IPO5, IPO7, IRAG2, IRF3, ISG15, ISOC2, ITGB4, ITM2A, ITPR2, ITPRIP, IVL, IVNS1ABP, JADE1, JKAMP, JPT1, JUN, JUNB, KANK1, KCNAB2, KCNK6, KCTD1, KCTD20, KDM3A, KDM6B, KIF1B, KIF1C, KIZ, KLF10, KLF11, KLF13, KLF3, KLF4, KLF5, KLF6, KLHL24, KLK1, KLK10, KLK11, KLK7, KLK8, KMT5A, KPLCE, KPNA2, KPNA4, KREMEN1, KREMEN2, KRT1, KRT10, KRT13, KRT14, KRT15, KRT16, KRT18, KRT19, KRT2, KRT23, KRT31, KRT5, KRT6A, KRT6B, KRT6C, KRT75, KRT77, KRT8, KRTCAP2, KRTDAP, KTN1, LAD1, LAMB4, LAMTOR5, LARP1, LARS1, LBR, LCP1, LDHA, LDLR, LGALS1, LGALS7, LGALS7B, LGALSL, LGR4, LHX2, LMAN1, LMCD1, LMNB1, LMO4, LMO7, LNP1, LNPEP, LPCAT2, LRATD1, LRATD2, LRIG3, LRRN4CL, LSM14A, LSM2, LSM7, LSP1, LTBP1, LTF, LUZP1, LY6D, LY6E, LY6G6C, LY6K, LYNX1, LYPD3, LYPLAL1, LYST, LZTS1, MAB21L4, MACO1, MAFB, MAFF, MAFG, MAL, MAL2, MALL, MANBAL, MANF, MAOA, MAP1LC3B, MAP2K2, MAP2K7, MAP3K8, MAPK14, MAPKAP1, MARCHF5, MARCHF7, MARK2, MAZ, MBOAT2, MBTPS1, MCC, MCL1, MCRIP1, MDH1, MDK, MDM2, MED26, MED30, MED6, MEST, METRNL, METTL26, METTL8, MFSD1, MFSD2A, MGLL, MGST1, MGST3, MIA, MIA3, MICOS10, MID1IP1, MIDN, MIF, MIMS2, MINDY2, MIX23, MLANA, MLLT10, MLX, MMP24OS, MMP7, MOB1A, MOB4, MORC3, MORC4, MOSPD1, MOXD1, MPDU1, MPST, MRE11, MRFAP1, MRM2, MRPL12, MRPL18, MRPL23, MRPL28, MRPL35, MRPL40, MRPL42, MRPL52, MRPL54, MRPS15, MRPS18B, MRPS21, MRPS22, MRPS30, MRPS6, MSH2, MSH6, MT-ATP6, MT-CO1, MT-CO2, MT-CYB, MT-ND1, MT-ND3, MT-ND4, MT1E, MT1M, MT1X, MTLN, MTUS1, MUC15, MUCL1, MX2, MXRA5, MYADM, MYC, MYCBP2, MYH9, MYL12B, MYL6, MYL6B, MYL9, MYLIP, MYNN, MYO9A, MZT1, MZT2A, MZT2B, NACA, NACA2, NAGK, NAMPT, NAP1L1, NAPRT, NAV1, NBEAL1, NBPF14, NBPF19, NBR1, NCBP2, NCCRP1, NCKAP5, NCOA3, NCOR2, NDRG1, NDUFA1, NDUFA11, NDUFA13, NDUFA3, NDUFA6, NDUFA9, NDUFAB1, NDUFB1, NDUFB2, NDUFB3, NDUFB4, NDUFB6, NDUFB7, NDUFC1, NDUFC2, NDUFS5, NDUFS6, NECTIN2, NEDD9, NELFE, NENF, NF1, NFAT5, NFE2L2, NFIA, NFIB, NFKBIA, NHERF1, NIBAN2, NIFK, NIN, NINJ1, NIPSNAP2, NME1, NMT1, NMU, NOSIP, NPAT, NPIPB5, NPM3, NQO1, NR1D1, NR4A1, NR4A2, NR4A3, NRARP, NREP, NSA2, NSD3, NSG1, NSMCE4A, NSUN2, NT5C, NTRK2, NUAK1, NUCB1, NUCKS1, NUDCD2, NUDT14, NUDT4, NUDT8, NUDT9, NUFIP2, NUP153, NUP50, NUSAP1, ODR4, OPA3, OS9, OSBPL1A, OSBPL2, OSBPL9, OST4, OTULINL, OVOL1, OXSR1, PA2G4, PABPC1, PALLD, PALMD, PAQR4, PARD3, PARK7, PATJ, PAXBP1, PBDC1, PBX1, PCBD1, PCBP1, PCF11, PCM1, PCMTD2, PCSK2, PDAP1, PDCD4, PDCD5, PDCD6, PDCD7, PDE4C, PDGFA, PDGFC, PDIA3, PDLIM4, PDLIM7, PDPN, PDXK, PDZK1IP1, PELI1, PER1, PET100, PEX2, PEX3, PFN1, PGAM1, PGK1, PGM2, PGRMC2, PHF13, PHF23, PHF3, PHGDH, PHIP, PHLDA2, PHLDA3, PHPT1, PIAS1, PIGP, PIGX, PIK3C2A, PIK3C2G, PIK3IP1, PIK3R1, PIM1, PIM2, PIN4, PITHD1, PITX2, PJA2, PKIB, PKM, PKN2, PKNOX1, PLAC9, PLAGL1, PLAUR, PLD1, PLD3, PLEKHB2, PLEKHF1, PLEKHF2, PLEKHJ1, PLGRKT, PLIN3, PLK2, PLLP, PLP2, PLTP, PMAIP1, PMEL, PNISR, PNPLA4, PNPLA8, PNPT1, POLR1D, POLR2G, POLR2I, POLR2J, POLR2K, POLR2L, POLR3GL, POMP, POP7, POSTN, POU2F2, POU2F3, PPARA, PPFIBP1, PPIA, PPIF, PPIH, PPL, PPM1A, PPM1B, PPM1D, PPP1CC, PPP1R10, PPP1R15A, PPP1R15B, PPP1R16A, PPP1R1C, PPP2CA, PPP4R3A, PPP4R3B, PPTC7, PQBP1, PRC1, PRCC, PRDX2, PRKAR1A, PRKCI, PRKCSH, PRKD2, PRR14, PRSS23, PRSS3, PSEN2, PSENEN, PSMA4, PSMB4, PSME1, PSME2, PTBP3, PTGDS, PTGER4, PTGS1, PTMS, PTN, PTP4A1, PTP4A2, PTPN13, PTPRF, PTPRZ1, PTS, PUM1, PURA, PYDC1, PYGL, QDPR, RAB10, RAB11A, RAB11B, RAB11FIP1, RAB13, RAB21, RAB27B, RAB5A, RAB7B, RABAC1, RAC3, RAE1, RAI14, RALGAPA1, RALGPS2, RANBP6, RAP1A, RAP2B, RARRES2, RASSF9, RB1CC1, RBBP6, RBFA, RBIS, RBM6, RBM8A, RBMS1, RBMX, RBP1, RBX1, RCN1, RDH11, RDH12, RDX, REL, RELCH, RERE, REV3L, REXO4, RFC1, RFK, RGCC, RGS16, RHBDL2, RHCG, RHEB, RHOB, RHOBTB3, RHOV, RIF1, RIGI, RIPK4, RIT1, RLF, RLIG1, RMND5A, RNASE6, RND3, RNF139, RNF187, RNF24, RNF39, RNF43, RNF7, RO60, ROBO1, ROMO1, RORA, RPA2, RPL10, RPL11, RPL13, RPL15, RPL17, RPL18, RPL22, RPL23, RPL23A, RPL24, RPL26, RPL27, RPL27A, RPL28, RPL3, RPL30, RPL31, RPL32, RPL34, RPL35, RPL35A, RPL36, RPL36A, RPL36AL, RPL37, RPL37A, RPL38, RPL39, RPL41, RPL7, RPL7A, RPL8, RPL9, RPLP0, RPLP1, RPLP2, RPS10, RPS11, RPS12, RPS15, RPS15A, RPS16, RPS17, RPS18, RPS19, RPS19BP1, RPS2, RPS20, RPS21, RPS23, RPS24, RPS25, RPS26, RPS27, RPS27A, RPS27L, RPS28, RPS29, RPS3, RPS4X, RPS4Y1, RPS5, RPS6, RPS6KA5, RPS6KB2, RPS8, RPS9, RPSA, RRAD, RRAGA, RSL1D1, RSRP1, RTL8A, RTL8C, RTN3, RTN4, RTRAF, RUNX3, RWDD1, RWDD4, RYBP, S100A1, S100A10, S100A11, S100A13, S100A16, S100A2, S100A6, S100A7, S100A8, S100A9, SAA1, SACK1C, SACK1H, SAMD8, SAP18, SAT1, SBDS, SBNO1, SC5D, SCAF11, SCAMP1, SCAMP2, SCAPER, SCEL, SCML1, SCOC, SCUBE2, SDC1, SDE2, SDHD, SEC11A, SEC13, SEC61B, SEC61G, SEC62, SECISBP2, SECISBP2L, SELENOH, SELENOK, SELENOM, SELENOP, SELENOW, SEMA3C, SENP5, SENP6, SEPTIN7, SERBP1, SERF2, SERGEF, SERPINA12, SERPINB13, SERPINB2, SERPINB3, SERPINB4, SERPINB5, SERPINB7, SERPINE2, SERPINF1, SERTAD3, SETD2, SFN, SGK1, SH3BGRL3, SH3D19, SH3GLB2, SH3KBP1, SHMT1, SHPRH, SIAH2, SINHCAF, SIRAL2, SIRT1, SKIL, SLC16A1, SLC16A10, SLC16A7, SLC1A5, SLC24A5, SLC25A1, SLC25A25, SLC25A3, SLC25A33, SLC25A39, SLC25A46, SLC2A1, SLC38A1, SLC38A2, SLC3A2, SLC40A1, SLC4A1AP, SLC66A3, SLC6A9, SLC71A1, SLC71A2, SLC75A1, SLC7A5, SLIRP, SLURP1, SMAD1, SMAD5, SMAGP, SMC5, SMCO4, SMG1, SMIM5, SMU1, SNAI2, SNAP23, SNCA, SNF8, SNRK, SNRPC, SNRPD1, SNRPD2, SNRPD3, SNRPE, SNRPF, SNRPG, SNX21, SOD1, SORD, SORT1, SOWAHC, SOX15, SOX4, SPAG9, SPARC, SPATC1L, SPATS2, SPECC1, SPEN, SPNS1, SPRED1, SPRR1B, SPRY1, SPTY2D1, SQLE, SQOR, SRD5A1, SREK1, SRGAP2C, SRPK2, SRPRA, SRPRB, SRSF11, SRSF5, SSBP1, SSNA1, SSR2, SSR3, ST3GAL5, STING1, STIP1, STK17A, STK3, STMN1, STT3B, STX11, STX3, STXBP3, SUB1, SUCLG1, SUCNR1, SUDS3, SULT1E1, SULT2B1, SUPT16H, SUZ12, SVIL, SYF2, SYNGR1, SYT8, TACC2, TACSTD2, TAF4B, TAF9, TAGLN2, TAOK3, TARS1, TAX1BP1, TAX1BP3, TBCA, TBCC, TBX3, TCEA3, TCEAL4, TCF4, TCHP, TDG, TECRL, TENT5B, TERF2IP, TEX9, TFAP2A, TFAP2C, TFCP2L1, TGFBR3, TGIF1, TGM1, THBS2, THEM5, THOC7, THUMPD1, TIMM10, TIMM44, TIMM8B, TIMP2, TIMP3, TIPARP, TJP2, TLE3, TLE4, TM7SF2, TM9SF2, TM9SF3, TMA7, TMBIM6, TMED5, TMED9, TMEM147, TMEM154, TMEM165, TMEM18, TMEM204, TMEM219, TMEM258, TMEM40, TMEM45A, TMEM59, TMEM68, TMEM9, TMF1, TMOD3, TMPO, TMSB10, TMSB4X, TNFAIP1, TNFAIP2, TNFAIP3, TNFRSF19, TNFRSF1A, TNIP2, TNNT3, TNS4, TOB1, TOB2, TOMM7, TOR1AIP1, TP53AIP1, TP53BP2, TP63, TPD52L1, TPI1, TPM1, TPPP3, TPT1, TRAF4, TRAK1, TRAPPC1, TRIB1, TRIM26, TRIM38, TRIM47, TRIM63, TRIP10, TSC22D1, TSC22D2, TSC22D3, TSN, TSPAN13, TSPAN5, TSSC4, TSTD1, TTC1, TTC32, TUBA4A, TUBB2A, TUBB6, TUT7, TWF1, TXLNA, TXN, TXNDC17, TXNL4A, TXNRD1, TYMP, TYRP1, U2AF1, UAP1, UBA52, UBALD2, UBB, UBE2E3, UBE2F, UBE2G1, UBE2J2, UBE2L6, UBE2Q2, UBE2T, UBE3A, UBE4B, UBL3, UBL4A, UBL5, UBN1, UBN2, UBQLN1, UBR2, UBR4, UBR5, UCHL3, UGCG, UGP2, ULK3, UQCC2, UQCC3, UQCR10, UQCR11, UQCRB, UQCRC1, UQCRH, UQCRQ, URI1, UROD, USE1, USP10, USP15, USP3, USP34, USP38, UTRN, UVRAG, VAMP2, VAMP5, VAV3, VDAC3, VIM, VNN1, VPS26A, VPS28, VPS36, VPS53, VSIR, VSNL1, WAPL, WBP11, WDFY1, WDR45B, WEE1, WFDC2, WHAMM, WIPF2, WIPI1, WNK1, WNT16, WNT2B, WNT3, WNT4, WNT7B, WSB1, XPO1, YBX1, YIPF6, YPEL3, YPEL5, YTHDF2, YWHAB, YWHAG, YWHAQ, ZBTB11, ZBTB16, ZBTB7A, ZBTB7B, ZC2HC1A, ZC3H11A, ZC3H18, ZCRB1, ZDHHC1, ZDHHC13, ZDHHC3, ZFAND5, ZFC3H1, ZFP36, ZFR, ZFTRAF1, ZG16B, ZMAT2, ZNF138, ZNF217, ZNF281, ZNF331, ZNF394, ZNF431, ZNF57, ZNF574, ZNF580, ZNF622, ZNF638, ZNF703, ZNF770, ZNF823, ZNF90, ZNHIT1, ZRANB1, ZZZ3
